Paper: PMC4894436
Source: Rummagene, which extracts columns of genes from supplementary tables. Genes are given as human symbols even where the study used another organism, and not in the table's order.

Column: srep09559-s5.xls-TLR_pathway_genes_siRNA-Name
Caption: Supplementary InformationSupplementary Table 1
Genes (6): LY96 TIRAP TLR4 TLR5 TLR7 TLR8

Column: srep09559-s5.xls-TLR_pathway_genes_siRNA-Gene_Symbol
Caption: Supplementary InformationSupplementary Table 1
Genes (7): LY96 MYD88 TIRAP TLR4 TLR5 TLR7 TLR8
